Paper: PMC13503787
Source: Rummagene, which extracts columns of genes from supplementary tables. Genes are given as human symbols even where the study used another organism, and not in the table's order.

Column: 41467_2026_76738_MOESM1_ESM.pdf-6-Unnamed_2; 41467_2026_76738_MOESM1_ESM.pdf-23-Unnamed_0; 41467_2026_76738_MOESM1_ESM.pdf-24-Unnamed_0
Genes (6): LGALS4, MAU2, MED15, MED4, POLR2A, TBP

Column: 41467_2026_76738_MOESM1_ESM.pdf-7-NIPBL; 41467_2026_76738_MOESM1_ESM.pdf-25-NIPBL
Genes (10): CDK9, LGALS4, MAU2, MED15, MED26, MED6, NELFA, POLR2A, RAD21, SUPT5H
